Paper: PMC7614746 (part 3 of 3)
Gene lists read by software from the paper's tables and supplementary files (Rummagene). Names were converted to human gene symbols, whatever the organism studied; row order is not kept.

Column: EMS177491-supplement-Supplementary_Table_1.xlsx-Pol2_SPACE_raw_values-Gene_names_1st
Genes (1167): ABCF1, ABRACL, ACAT2, ACIN1, ACLY, ACO2, ACOT7, ACP1, ACTB, ACTBL2, ACTG1, ACTG2, ACTL6A, ACTL6B, ACTR1A, ACTR1B, ACYP1, ACYP2, ADAR, ADNP, ADRM1, AFF4, AGO1, AGRN, AHCY, AHDC1, AHNAK, AKAP17A, AKAP8, AKAP8L, AKR1A1, AKR1C1, AKR7A2, ALDOA, ALKBH5, ALYREF, AMOT, ANK2, ANP32B, ANP32E, ANXA1, ANXA2, AP3D1, APEX1, API5, ARF3, ARF4, ARGLU1, ARL14EP, ARL3, ARL6IP4, ARPC2, ARPC3, ATAD2B, ATE1, ATF7IP, ATIC, ATP2A1, ATP5F1A, ATP5F1B, ATRX, ATXN10, BANF1, BAZ1B, BCAS2, BCLAF1, BCLAF3, BIN1, BOLA2, BRD3, BRD9, BRIX1, BTBD9, BTF3, BUB3, BUD13, BUD23, BUD31, BZW1, C1orf35, C4A, CAAP1, CACTIN, CAND1, CAP1, CAPRIN1, CAPZB, CARD10, CARHSP1, CBLL1, CBX1, CBX2, CBX3, CBX4, CBX5, CBX8, CCAR1, CCAR2, CCDC12, CCDC47, CCNL1, CCNT2, CCT2, CCT3, CCT4, CCT5, CCT6A, CCT7, CCT8, CDC40, CDC5L, CDC73, CDK11B, CDK12, CDK5, CDK9, CDKN1B, CDKN2AIP, CDO1, CELF1, CELF2, CENPB, CENPV, CFAP20, CFL1, CGGBP1, CHD1, CHD2, CHD4, CHERP, CHLSN, CHTOP, CIRBP, CIRSR, CKAP4, CKB, CLASRP, CLIC1, CLIC4, CLINT1, CLK1, CLK2, CLK3, CLK4, CLNS1A, CLTC, CMAS, CMPK1, CNBP, CNN3, COIL, CORO1C, COTL1, CPNE1, CPNE3, CPSF2, CPSF4, CPSF6, CPSF7, CRABP1, CRABP2, CRIP2, CRK, CRKL, CRMP1, CRNKL1, CRYBG3, CSDE1, CSE1L, CSNK1A1, CSNK1E, CSNK2A1, CSNK2A2, CSNK2B, CSTF2, CSTF2T, CSTF3, CTBP1, CTCF, CTNNBL1, CTR9, CWC15, CWC22, CWC25, CWC27, CYB5R3, CYFIP1, DACH1, DAZAP1, DBN1, DCAF5, DCLK1, DCLK2, DCX, DDAH2, DDB1, DDX1, DDX17, DDX18, DDX19B, DDX21, DDX23, DDX24, DDX39A, DDX39B, DDX3X, DDX3Y, DDX41, DDX42, DDX46, DDX47, DDX5, DDX50, DDX6, DEK, DHX15, DHX16, DHX30, DHX36, DHX38, DHX40, DHX8, DHX9, DIDO1, DKC1, DNAH10, DNAJA1, DNAJA2, DNAJC8, DNAJC9, DPYSL2, DPYSL3, DPYSL4, DPYSL5, DRAP1, DROSHA, DSC1, DSG1, DSP, DSTN, DTD1, DYNC1H1, DYNLL1, DYNLL2, DYNLT1, EBF1, EBF3, EBNA1BP2, ECHS1, EDF1, EEF1A1, EEF1D, EEF1G, EEF2, EFTUD2, EHMT2, EIF1AX, EIF1B, EIF2S1, EIF2S2, EIF2S3, EIF3A, EIF3B, EIF3C, EIF3D, EIF3E, EIF3F, EIF3G, EIF3I, EIF3L, EIF4A1, EIF4A2, EIF4A3, EIF4B, EIF4E, EIF4G1, EIF4G2, EIF4H, EIF5A, EIF5B, EIF6, ELAVL1, ELAVL2, ELAVL3, ELAVL4, ELOA, ENO1, ENO2, EPRS1, ERC2, ERH, ESD, ESS2, EWSR1, FABP5, FABP7, FAM107B, FAM120B, FAM133A, FAM184B, FAM50A, FAM76A, FAM76B, FASN, FBL, FBLL1, FDPS, FEN1, FGFBP3, FHL1, FIP1L1, FKBP1A, FKBP3, FKBP4, FLNA, FMR1, FOXO3, FRG1, FSCN1, FTSJ3, FUBP1, FUBP3, FUS, FXR1, FYTTD1, G3BP1, G3BP2, GAPDH, GATAD2B, GBP1, GDI1, GDI2, GIGYF2, GLOD4, GLRX, GLRX3, GLYR1, GMFB, GMPS, GNAS, GNB1, GNL3, GPALPP1, GPATCH1, GPATCH8, GPC2, GPC4, GPKOW, GRB2, GSDMA, GSK3B, GSTP1, GTF2B, GTF2F1, GTF2F2, GTF2I, GTF3C4, GTPBP4, H1-0, H1-1, H1-10, H1-2, H1-3, H1-4, H1-5, H2AC20, H2AC21, H2AC6, H2AX, H2AZ2, H2BC14, H2BC21, H2BC26, H3-7, H3C15, H4C1, HACD3, HCFC1, HDAC2, HDGF, HDGFL2, HDGFL3, HDLBP, HEXIM1, HMGA1, HMGA2, HMGB1, HMGB2, HMGB3, HMGCS1, HMGN1, HNRNPA0, HNRNPA1, HNRNPA2B1, HNRNPA3, HNRNPAB, HNRNPC, HNRNPD, HNRNPDL, HNRNPF, HNRNPH1, HNRNPH2, HNRNPH3, HNRNPK, HNRNPL, HNRNPLL, HNRNPM, HNRNPR, HNRNPU, HNRNPUL1, HNRNPUL2, HOXB3, HOXB6, HP1BP3, HSP90AA1, HSP90AB1, HSPA1A, HSPA4, HSPA5, HSPA6, HSPA8, HSPA9, HSPB1, HSPD1, HSPH1, HTATSF1, IDH1, IDH2, IDI1, IGF2BP1, IGF2BP2, IGF2BP3, IK, ILF2, ILF3, INA, INS, IQCE, IWS1, JMJD6, JUP, KAT7, KHDRBS1, KHDRBS2, KHDRBS3, KHSRP, KIF2A, KIF5C, KIN, KLC1, KLF12, KMT2A, KPNA2, KPNA3, KPNB1, LAMB1, LAMC1, LANCL1, LANCL2, LARP1, LARP7, LARS1, LASP1, LBR, LDHA, LDHB, LENG8, LEO1, LIG3, LIN28A, LIN28B, LMNA, LMNB1, LMNB2, LRPPRC, LRRC47, LRRC59, LSM14B, LSM2, LSM3, LSM4, LSM5, LUC7L, LUC7L2, LUC7L3, LYAR, MAB21L2, MACF1, MACROH2A1, MACROH2A2, MAGOH, MAK16, MAP1B, MAP2, MAP4K4, MAPK8IP3, MAPRE1, MAPT, MATR3, MBD1, MCM3, MCM4, MCM6, MCM7, MDC1, MDH1, MDK, MEAF6, MECP2, MEPCE, METTL14, METTL16, METTL3, MEX3A, MEX3C, MFAP1, MORC2, MORF4L2, MPG, MRPL4, MSH2, MSH6, MSI1, MSI2, MT1X, MTA1, MTA2, MTDH, MTPN, MTREX, MYEF2, MYH10, MYH9, MYL12A, MYL6, MYO18A, MYO5A, MYRIP, NACA, NAGK, NAP1L1, NAP1L4, NAPB, NARS1, NASP, NCBP1, NCBP2, NCBP3, NCOA5, NDNF, NEDD8, NEFL, NEFM, NELFA, NELFE, NES, NFKBIL1, NHP2, NIFK, NIPBL, NKAP, NKAPD1, NKRF, NKTR, NMT1, NOLC1, NONO, NOP2, NOP56, NOP58, NOSIP, NOVA1, NOVA2, NPLOC4, NPM1, NPM3, NR2F2, NRDE2, NSA2, NSD2, NSD3, NSRP1, NSUN2, NTN1, NUCKS1, NUCLEOLIN, NUDT16L1, NUDT21, NUMA1, NXF1, OARD1, OLA1, ONECUT1, PA2G4, PABPC4, PABPN1, PAF1, PAFAH1B1, PAFAH1B2, PAFAH1B3, PARK7, PARP1, PAXBP1, PBRM1, PBX1, PBX3, PCBP1, PCBP2, PCF11, PCIF1, PCMT1, PCNA, PCNP, PDAP1, PDCD11, PDIA3, PDS5A, PDS5B, PEA15, PEBP1, PEG10, PEG3, PFDN2, PFDN5, PFN1, PFN2, PGAM1, PGD, PGK1, PHC1, PHC2, PHF14, PHF2, PHF3, PHF5A, PHF6, PHGDH, PHIP, PHPT1, PHRF1, PIAS2, PIN1, PIN4, PKM, PKP1, PLRG1, PNISR, PNN, POGZ, POLB, POLDIP3, POLR2A, POLR2B, POLR2C, POLR2E, POLR2G, POLR2H, POLR2I, POLR2J, POP1, POU3F2, POU3F3, POU4F2, PPA1, PPHLN1, PPIA, PPIB, PPIG, PPIH, PPIL1, PPIL2, PPIL3, PPIL4, PPME1, PPP1CA, PPP1CB, PPP1CC, PPP1R10, PPP1R11, PPP1R8, PPP2CA, PPP2R1A, PQBP1, PRCC, PRDX1, PRDX2, PRDX5, PRDX6, PRKDC, PRKRA, PRMT1, PRP4K, PRPF18, PRPF19, PRPF3, PRPF31, PRPF38A, PRPF38B, PRPF40A, PRPF40B, PRPF6, PRPF8, PRRC2A, PRRC2B, PRRC2C, PRSS23, PRSS3, PRXL2A, PSIP1, PSMA7, PSMC1, PSMC2, PSMC3, PSMC5, PSMD11, PSMD12, PSMD4, PSME3IP1, PSPC1, PTBP1, PTBP2, PTGES3, PTMS, PTPRS, PUF60, PURA, PYGB, RAB1B, RAB2A, RAB6A, RAB7A, RACK1, RAE1, RAI1, RALY, RAMAC, RAN, RANBP1, RBBP4, RBBP6, RBFOX2, RBM10, RBM12, RBM12B, RBM14, RBM15, RBM15B, RBM17, RBM22, RBM23, RBM25, RBM26, RBM27, RBM28, RBM3, RBM33, RBM39, RBM4, RBM45, RBM4B, RBM5, RBM6, RBM7, RBM8A, RBMX, RBMX2, RBMXL1, RBP1, RBPJ, RCC1, RCC2, RECQL, RNF2, RNF20, RNF220, RNF40, RNH1, RNMT, RNPS1, RP9, RPA1, RPL10, RPL10A, RPL11, RPL12, RPL13, RPL13A, RPL14, RPL15, RPL17, RPL18, RPL18A, RPL19, RPL21, RPL22, RPL23, RPL23A, RPL24, RPL26L1, RPL27, RPL27A, RPL28, RPL29, RPL3, RPL30, RPL31, RPL32, RPL34, RPL35, RPL36, RPL37A, RPL38, RPL4, RPL5, RPL6, RPL7, RPL7A, RPL7L1, RPL8, RPL9, RPLP0, RPLP2, RPN1, RPRD1A, RPRD1B, RPRD2, RPS10, RPS11, RPS12, RPS13, RPS14, RPS15, RPS15A, RPS16, RPS17, RPS18, RPS19, RPS2, RPS20, RPS21, RPS23, RPS24, RPS25, RPS26, RPS27, RPS27A, RPS27L, RPS28, RPS3, RPS3A, RPS4X, RPS4Y2, RPS5, RPS6, RPS7, RPS8, RPS9, RPSA, RRP1, RRP1B, RRS1, RSBN1, RSBN1L, RSF1, RSL1D1, RSL24D1, RSRC1, RSRC2, RTCA, RTCB, RTF1, RTF2, RTRAF, RUFY3, RUVBL1, S100A9, SAE1, SAFB, SAFB2, SAP18, SAP30BP, SARNP, SART1, SART3, SCAF1, SCAF11, SCAF4, SCAF8, SDCBP, SEC22B, SEC61G, SEC63, SELENOH, SEPHS1, SERBP1, SERPINH1, SET, SETD2, SETDB1, SF1, SF3A1, SF3A3, SF3B1, SF3B2, SF3B3, SF3B4, SF3B6, SFN, SFPQ, SFRP2, SFSWAP, SGPL1, SIN3A, SIRAL1, SKIC8, SKP1, SLC25A6, SLIT1, SLTM, SLU7, SMARCA1, SMARCA4, SMARCA5, SMARCB1, SMARCC1, SMARCC2, SMC1A, SMC1B, SMC3, SMCHD1, SMNDC1, SMS, SMU1, SNCG, SND1, SNIP1, SNRNP200, SNRNP27, SNRNP35, SNRNP40, SNRNP70, SNRPA, SNRPA1, SNRPB, SNRPC, SNRPD1, SNRPD2, SNRPD3, SNRPE, SNRPF, SNRPG, SNU13, SNW1, SON, SOX11, SOX5, SPAG7, SPEN, SPIN1, SPTAN1, SPTBN1, SPTBN5, SREK1, SRP14, SRP9, SRPK1, SRPK2, SRRM1, SRRM2, SRRM4, SRRT, SRSF1, SRSF10, SRSF11, SRSF12, SRSF2, SRSF3, SRSF4, SRSF5, SRSF6, SRSF7, SRSF8, SRSF9, SSB, SSBP1, SSR3, SSRP1, SSU72, STAU1, STAU2, STEEP1, STIMATE, STIP1, STMN1, STMN2, STRAP, STRBP, SUB1, SUGP1, SUGP2, SUGT1, SUMO1, SUMO2, SUMO3, SUN2, SUPT16H, SUPT5H, SUPT6H, SYF2, SYMPK, SYNCRIP, TAF15, TAGLN3, TALDO1, TARDBP, TASOR, TASOR2, TBCB, TBPL1, TCEA1, TCEA2, TCERG1, TCOF1, TCP1, TERF2, TERF2IP, TFIP11, TGM3, THOC2, THOC6, THRAP3, THUMPD1, THYN1, TIA1, TIAL1, TIGAR, TKT, TMEFF1, TMPO, TMSB10, TMSB4X, TNPO1, TOP1, TOP2B, TOX4, TP53BP1, TP53RK, TPI1, TPPP3, TPR, TRA2A, TRA2B, TRIM2, TRIM28, TRIP12, TRIR, TSGA13, TSLIG3B, TTC14, TTI1, TTN, TUBA1A, TUBA1B, TUBB, TUBB2A, TUBB2B, TUBB3, TUBB4A, TUBB4B, TUFM, TXN, TXNDC17, TXNL1, U2AF1, U2AF2, U2SURP, UBA1, UBA2, UBAP2L, UBE2D2, UBE2I, UBE2L3, UBE2M, UBE2V1, UBLCP1, UBTF, UBXN1, UCHL1, UPF1, UPF3B, USP10, USP11, USP14, USP3, USP39, USP42, USP48, USP5, USP7, VARS1, VCP, VDAC2, VEZF1, VIM, VIRMA, VPS4A, VRK1, WAC, WBP11, WDR12, WDR25, WDR33, WDR46, WDR5, WDR70, WDR82, WTAP, XAB2, XPA, XPO1, XRCC5, XRCC6, XRN2, YBX1, YLPM1, YTHDC1, YTHDF1, YTHDF2, YTHDF3, YWHAB, YWHAE, YWHAG, YWHAH, YWHAQ, YWHAZ, YY1, ZC3H11A, ZC3H13, ZC3H14, ZC3H18, ZC3H4, ZCCHC10, ZCCHC17, ZCCHC3, ZFHX4, ZFR, ZMAT2, ZMIZ1, ZMYM4, ZMYND8, ZNF207, ZNF22, ZNF318, ZNF326, ZNF346, ZNF442, ZNF462, ZNF512, ZNF521, ZNF608, ZNF609, ZNF629, ZNF638, ZNF689, ZNF740, ZNF768, ZRANB2

Column: EMS177491-supplement-Supplementary_Table_1.xlsx-global-SPACE_raw_values-Gene_names
Genes (1522): AARS1, AASS, AATF, ABCF1, ABCF2, ABCF3, ABI2, ABRACL, ACACA, ACIN1, ACLY, ACOT7, ACTL6A, ACTN1, ACTN4, ADAR, ADD1, ADD2, ADNP, AEBP2, AFDN, AFF1, AFF4, AGO1, AGRN, AHCTF1, AHCY, AHCYL1, AHCYL2, AHNAK, AKAP12, AKAP17A, AKAP8, AKAP8L, ALDH18A1, ALDOA, ALDOC, ALKBH5, ALPL, ALYREF, ANKHD1, ANKRD11, ANKRD17, ANKZF1, ANLN, ANP32A, ANP32B, ANP32E, ANXA5, ANXA6, AP3B1, AP3B2, AP3D1, AP3M1, AP3S2, APC, API5, APLP2, APOE, APP, AQR, ARGLU1, ARHGAP8, ARHGDIA, ARHGEF10, ARHGEF2, ARID1A, ARID3B, ARID4A, ARID4B, ARIH1, ARK2N, ARL6IP4, ARL6IP5, ATAD2, ATAD2B, ATF7IP, ATP1A1, ATP1A2, ATP1A3, ATP1B1, ATP2A2, ATP2B1, ATP5F1A, ATP5F1B, ATP6V0A1, ATRX, ATXN2, ATXN2L, BASP1, BAX, BAZ1B, BAZ2A, BAZ2B, BCAM, BCAP31, BCCIP, BCLAF1, BCLAF3, BCR, BEND3, BLM, BMS1, BOD1L1, BOP1, BPTF, BRCA1, BRD2, BRD3, BRD4, BRD7, BRD9, BRIX1, BRMS1, BRMS1L, BRPF1, BRWD1, BRWD3, BSG, BTF3, BTF3L4, BUB1, BUB3, BUD13, BUD23, BYSL, BZW2, C12orf43, C19orf33, C1orf198, C1orf35, C1orf52, CAAP1, CACTIN, CACYBP, CALD1, CALR, CALU, CAND1, CANX, CAPRIN1, CAPZB, CARHSP1, CASC3, CAST, CBLL1, CBS, CBX1, CBX2, CBX3, CBX5, CCAR1, CCAR2, CCDC137, CCDC47, CCDC82, CCDC85A, CCNB1, CCNK, CCNL1, CCNL2, CCNT1, CCT2, CCT3, CCT4, CCT5, CCT6A, CCT7, CCT8, CD109, CD276, CD63, CD81, CDC40, CDC5L, CDC73, CDCA7L, CDH1, CDH3, CDK1, CDK11A, CDK11B, CDK12, CDK13, CDK9, CDV3, CEBPZ, CECR2, CELF1, CELF2, CENPB, CENPE, CENPF, CEP131, CEP170, CFAP97, CFDP1, CFL1, CGN, CGNL1, CHAF1A, CHAMP1, CHD1, CHD2, CHD4, CHD5, CHD7, CHD8, CHD9, CHERP, CHLSN, CHTOP, CIRBP, CIRSR, CIT, CIZ1, CKAP2, CKAP4, CKAP5, CKB, CLASP1, CLASRP, CLIC1, CLIC4, CLK2, CLK3, CLNS1A, CLPTM1, CLSPN, CLTC, CLU, CNDP2, CNN2, CNN3, CNOT1, CNOT12, CNOT3, COIL, COL18A1, COL26A1, COL4A1, COL4A2, COL6A1, COPS3, CPD, CPNE1, CPSF2, CPSF3, CPSF4, CPSF6, CPSF7, CRKL, CSDE1, CSE1L, CSNK2B, CSTB, CSTF1, CSTF2, CSTF2T, CTBP2, CTDP1, CTNNA1, CTNNB1, CTNNBL1, CTPS1, CTR9, CTTN, CUL3, CWC22, CWC25, CWC27, CWF19L2, CYP2S1, DAG1, DAGLB, DAXX, DAZAP1, DBF4, DBN1, DCAF1, DCAF13, DCAF5, DCAF8, DCUN1D5, DDB1, DDX1, DDX10, DDX17, DDX18, DDX20, DDX21, DDX23, DDX24, DDX27, DDX31, DDX3X, DDX3Y, DDX41, DDX42, DDX46, DDX47, DDX5, DDX50, DDX52, DDX54, DDX56, DDX6, DEK, DHRS1, DHX15, DHX16, DHX30, DHX36, DHX37, DHX38, DHX8, DHX9, DIDO1, DIMT1, DKC1, DNAJA1, DNAJA2, DNAJB6, DNAJC2, DNAJC21, DNAJC5, DNAJC8, DNMT1, DNMT3A, DNMT3B, DNTTIP2, DPPA4, DPYSL2, DPYSL3, DRAP1, DRG1, DROSHA, DSG2, DSP, DSTN, DUT, DVL2, DVL3, DYNC1H1, DYNC2I1, EAF1, EAF2, EBNA1BP2, EBP, ECT2, EDC4, EDF1, EEA1, EEF1D, EEF1G, EEF2, EFTUD2, EHMT1, EHMT2, EIF1AD, EIF1B, EIF2AK2, EIF2AK4, EIF2B5, EIF2D, EIF3A, EIF3B, EIF3D, EIF3E, EIF3G, EIF3J, EIF3L, EIF4A1, EIF4A2, EIF4A3, EIF4B, EIF4E, EIF4ENIF1, EIF4G1, EIF4G2, EIF4G3, EIF4H, EIF5, EIF5B, ELAC2, ELAVL1, ELOA, ELOVL5, EMD, EML4, ENAH, ENO1, EPB41, EPB41L2, EPCAM, EPRS1, EPX, ERBB2, ERCC5, ERCC6L, ERH, ERICH1, ESF1, ESRP1, ESRP2, ETF1, EWSR1, EXOSC10, FABP5, FADS2, FAM120A, FAM193A, FAM193B, FANCD2, FARSA, FASN, FASTKD2, FAU, FBL, FBLN1, FBXL19, FDFT1, FGFR1, FIP1L1, FKBP10, FKBP4, FKBP8, FLNA, FLNB, FLVCR1, FN1, FNBP4, FOXK2, FRAS1, FRG1, FSCN1, FSTL1, FTH1, FTL, FTSJ3, FUBP1, FUBP3, FUS, FXR1, FXR2, G3BP1, G3BP2, GALNT2, GANAB, GAPDH, GART, GATAD2A, GCC2, GCFC2, GCN1, GDI2, GEMIN4, GEMIN5, GIGYF2, GJA1, GLG1, GMPS, GNAI2, GNB1, GNL1, GNL2, GNL3, GNL3L, GOLGA2, GOLGB1, GOLIM4, GOLM1, GON4L, GOT2, GPALPP1, GPATCH1, GPATCH2, GPATCH4, GPATCH8, GPBP1, GPC1, GPC3, GPC4, GPC6, GPKOW, GPRC5B, GRAMD1A, GRB2, GRSF1, GRWD1, GSC, GSR, GSTP1, GTF2E1, GTF2F1, GTF2I, GTF3C1, GTF3C3, GTF3C5, GTPBP1, GTPBP4, GYG1, GYG2, GYS1, H1-5, H4C1, HACD3, HADHA, HCFC1, HDAC1, HDAC2, HDGF, HDGFL2, HDLBP, HEATR1, HEATR3, HELLS, HERC5, HEXIM1, HIRIP3, HMBS, HMGA1, HMGB2, HMGB3, HMGCS1, HMGN5, HMGXB4, HNRNPA0, HNRNPA1, HNRNPA2B1, HNRNPA3, HNRNPAB, HNRNPC, HNRNPD, HNRNPDL, HNRNPF, HNRNPH1, HNRNPH2, HNRNPH3, HNRNPK, HNRNPL, HNRNPLL, HNRNPM, HNRNPR, HNRNPU, HNRNPUL1, HNRNPUL2, HP1BP3, HSP90AA1, HSP90AB1, HSP90B1, HSPA4, HSPA5, HSPA8, HSPA9, HSPD1, HSPE1, HSPG2, HSPH1, HTATSF1, HUWE1, HYOU1, IDH1, IFT46, IGF2BP1, IGF2BP2, IGF2BP3, IGF2R, IK, IKBKG, ILF2, ILF3, IMP3, INCENP, ING1, INTS3, IPO5, IPO7, IPO9, IQGAP1, IRF3, ISG20L2, ITGB1, ITIH5, IWS1, JADE1, JARID2, JMJD1C, JMJD6, JPT1, KANK1, KARS1, KAT6A, KAT7, KDM2B, KDM3B, KHDRBS1, KHSRP, KIDINS220, KIF11, KIF20B, KIF21A, KIF21B, KIF22, KIF23, KIF2A, KIF2C, KIF4A, KIFC1, KIN, KLHDC4, KMT2A, KNOP1, KPNA2, KPNA3, KPNB1, KRI1, KRT18, KTN1, L1TD1, LAMA1, LAMA5, LAMB1, LAMB2, LAMC1, LAMP1, LAMP2, LARP1, LARP4, LARP4B, LARP7, LARS1, LASP1, LDHA, LDHB, LEMD3, LENG8, LEO1, LIG1, LIG3, LIN28A, LIN28B, LMAN1, LMBRD1, LMNA, LMNB1, LMNB2, LPCAT1, LRP1, LRPPRC, LRRC40, LRRC47, LRRC59, LRRFIP1, LSG1, LSM14B, LSM2, LSM5, LSM8, LSR, LTA4H, LTV1, LUC7L, LUC7L2, LUC7L3, LYAR, M6PR, MACF1, MACO1, MAGED2, MAGI1, MAK16, MAP1B, MAP1S, MAP4, MAP4K4, MAP7, MAP7D1, MAPK1IP1L, MARCKS, MARCKSL1, MATR3, MCM2, MCM3, MCM4, MCM5, MCM6, MCM7, MCMBP, MDC1, MDH1, MDN1, MED1, MED19, MED4, MEPCE, METAP2, MEX3A, MEX3C, MFAP1, MFGE8, MIA3, MIER1, MKI67, MLLT1, MLLT10, MORC2, MOV10, MPHOSPH10, MPHOSPH8, MRM3, MRPL1, MRPL13, MRPL2, MRPL23, MRPL27, MRPL28, MRPL37, MRPL4, MRPL41, MRPL42, MRPL57, MRPS5, MRTO4, MSH2, MSH6, MSI1, MSI2, MSN, MT-CO2, MTA3, MTDH, MTHFD1, MTREX, MYADM, MYBBP1A, MYEF2, MYH10, MYH9, MYL6, MYO18A, MYO9A, NAA15, NACA, NAF1, NAP1L1, NAP1L3, NAP1L4, NARS1, NASP, NAT10, NBEA, NCBP1, NCBP3, NCOA5, NCOR1, NCOR2, NCSTN, NEB, NEFM, NELFCD, NELFE, NEMF, NEO1, NES, NFATC2IP, NFXL1, NGDN, NHERF1, NHP2, NID1, NIFK, NIPBL, NKAP, NKAPD1, NKTR, NLGN4X, NMD3, NME1, NME2, NMT1, NOB1, NOC2L, NOC3L, NOC4L, NOL10, NOL11, NOL6, NOL8, NOLC1, NOM1, NONO, NOP14, NOP16, NOP2, NOP53, NOP56, NOP58, NOP9, NOPCHAP1, NOSIP, NPC1, NPM1, NPM3, NRDC, NRDE2, NSA2, NSD1, NSD3, NSRP1, NSUN2, NSUN5, NUCKS1, NUCLEOLIN, NUDC, NUDT21, NUFIP2, NUMA1, NUP188, NUP62, NUSAP1, NVL, NXF1, OCLN, OFD1, OGFR, OIT3, OLA1, ORC2, OSBPL8, OTUD4, P4HB, PA2G4, PABPC1, PABPC4, PABPN1, PACSIN2, PADI6, PAF1, PAICS, PARD3, PARN, PARP1, PATL1, PAWR, PAXBP1, PAXIP1, PBDC1, PCBP1, PCBP2, PCF11, PCM1, PCMT1, PDAP1, PDCD11, PDIA3, PDIA4, PDIA5, PDIA6, PDLIM1, PDS5A, PDS5B, PEBP1, PELP1, PER1, PES1, PFAS, PFDN5, PFN1, PGD, PGK1, PGRMC1, PHAX, PHC1, PHF10, PHF14, PHF20, PHF3, PHGDH, PHIP, PHRF1, PIN1, PIN4, PINX1, PIP4P2, PJA2, PKD2, PKM, PKP2, PLCB3, PLEKHA5, PLIN3, PLK1, PLRG1, PNISR, PNN, PODXL, POGZ, POLD3, POLDIP3, POLE3, POLR1A, POLR1C, POLR1E, POLR1F, POLR1G, POLR2A, POLR2B, POP1, POR, POU5F1, PPAN, PPHLN1, PPIA, PPIG, PPIL4, PPM1G, PPME1, PPP1R10, PPP1R12A, PPP1R26, PPP4R2, PPP6R3, PPRC1, PQBP1, PRDX1, PRDX6, PRKCSH, PRKDC, PRKRA, PRMT1, PROM1, PRP4K, PRPF19, PRPF3, PRPF31, PRPF38A, PRPF38B, PRPF40A, PRPF40B, PRPF6, PRPF8, PRR12, PRRC2A, PRRC2B, PRRC2C, PRSS3, PSAP, PSAT1, PSIP1, PSMB4, PSMC2, PSMC3, PSMD7, PSME3, PSPC1, PTBP1, PTBP2, PTBP3, PTCD3, PTK7, PTMA, PTMS, PTPN13, PTPRZ1, PUF60, PUM1, PUM2, PUM3, PURB, PUS7, PWP2, PXDN, QKI, QRICH1, QSER1, QTRT1, R3HDM2, RAB2A, RABAC1, RABL6, RACGAP1, RACK1, RAD21, RAD50, RAD54L2, RAE1, RALBP1, RALY, RAN, RANBP1, RANBP10, RANBP2, RANBP3, RANGAP1, RAP1GAP2, RAVER1, RBBP4, RBBP5, RBBP6, RBBP7, RBM10, RBM12, RBM12B, RBM14, RBM15, RBM15B, RBM17, RBM19, RBM22, RBM25, RBM26, RBM27, RBM28, RBM3, RBM33, RBM38, RBM39, RBM41, RBM42, RBM45, RBM47, RBM5, RBM6, RBM7, RBM8A, RBMS1, RBMS2, RBMX, RBMX2, RBMXL1, RBPJ, RBPMS, RBPMS2, RCC2, RECQL, RERE, RETREG3, REXO1, RFC1, RIF1, RIOK1, RIOK2, RNASET2, RNF111, RNF20, RNF214, RNMT, RNPC3, RNPS1, RO60, ROBO1, RPA1, RPAP3, RPF2, RPL11, RPL12, RPL13, RPL14, RPL15, RPL17, RPL18, RPL18A, RPL19, RPL21, RPL22, RPL22L1, RPL23, RPL23A, RPL24, RPL27, RPL27A, RPL28, RPL29, RPL3, RPL30, RPL31, RPL34, RPL35, RPL37A, RPL4, RPL5, RPL6, RPL7, RPL7A, RPL7L1, RPL8, RPL9, RPLP1, RPLP2, RPN1, RPN2, RPRD1A, RPRD2, RPS11, RPS12, RPS13, RPS14, RPS15, RPS15A, RPS16, RPS17, RPS18, RPS19, RPS2, RPS20, RPS21, RPS23, RPS24, RPS25, RPS26, RPS3, RPS3A, RPS4X, RPS5, RPS6, RPS7, RPS8, RPS9, RPSA, RRBP1, RREB1, RRP1, RRP12, RRP15, RRP1B, RRP36, RRP8, RRS1, RSBN1, RSBN1L, RSF1, RSL1D1, RSRC1, RSRC2, RTCB, RTF1, RTN4, RTRAF, RUVBL1, RYBP, SAFB, SAFB2, SALL2, SALL4, SAP18, SARNP, SART1, SART3, SASH1, SBNO1, SCAF1, SCAF11, SCAF4, SCAF8, SCAMP1, SCAMP2, SCAMP3, SCRIB, SDAD1, SDC1, SDC2, SDC3, SDC4, SEC13, SEC62, SEC63, SELENOI, SEMA6A, SEPHS1, SERBP1, SERPINB9, SERPINH1, SETD1A, SETD1B, SETD2, SETDB1, SF1, SF3A1, SF3A2, SF3A3, SF3B1, SF3B2, SF3B3, SF3B4, SF3B6, SFPQ, SFRP1, SFSWAP, SH3PXD2B, SHQ1, SIN3A, SIRT1, SKIC8, SKP1, SLC12A2, SLC12A7, SLC16A1, SLC1A3, SLC1A5, SLC25A3, SLC2A1, SLC38A2, SLC39A14, SLC3A2, SLC4A1AP, SLC4A7, SLC7A1, SLC7A3, SLC7A5, SLIRP, SLK, SLTM, SLU7, SMARCA2, SMARCA4, SMARCA5, SMARCAD1, SMARCB1, SMARCC1, SMARCC2, SMARCE1, SMC1A, SMC2, SMC3, SMC4, SMCHD1, SMG5, SMN1, SMNDC1, SMU1, SNAP23, SNAPC4, SND1, SNIP1, SNRNP200, SNRNP27, SNRNP70, SNRPA, SNRPC, SNRPD1, SNRPD3, SNRPF, SNU13, SNW1, SOD1, SON, SORL1, SOX4, SPAG9, SPATS2L, SPCS2, SPECC1, SPECC1L, SPEN, SPOUT1, SPRY4, SPTAN1, SPTBN1, SPTY2D1, SQSTM1, SRCAP, SREK1, SRFBP1, SRP14, SRP54, SRP72, SRPK1, SRRM1, SRRM2, SRRT, SRSF1, SRSF10, SRSF11, SRSF12, SRSF2, SRSF3, SRSF4, SRSF5, SRSF6, SRSF7, SRSF8, SRSF9, SSB, SSBP1, SSR3, SSRP1, STAG2, STAU1, STAU2, STIP1, STK26, STMN1, STRAP, STRBP, STT3B, SUB1, SUGP1, SUGP2, SUGT1, SUMO1, SUMO2, SUPT16H, SUPT5H, SUPT6H, SURF4, SYF2, SYNCRIP, SYTL2, TAF1, TAF15, TAF2, TAF3, TAF6, TAF7, TAGLN, TALDO1, TARDBP, TASOR2, TBL3, TCERG1, TCF20, TCOF1, TCP1, TDP1, TECR, TEX10, TFB1M, TGS1, THOC1, THOC2, THRAP3, THUMPD1, TIA1, TIAL1, TIMELESS, TJP1, TJP2, TKT, TLN1, TM9SF2, TM9SF4, TMA16, TMEM87A, TMPO, TMSB10, TMSB4X, TMTC3, TNIK, TNPO1, TNPO3, TNRC6B, TOE1, TOP1, TOP2A, TOP2B, TOP3B, TOPBP1, TOPORS, TOX4, TP53BP1, TPI1, TPM3, TPR, TPX2, TRA2A, TRA2B, TRAP1, TRIM24, TRIM28, TRIM44, TRIM71, TRIP12, TRMT10C, TRMT1L, TRMT6, TSLIG3A, TSLIG3B, TSPAN14, TSPYL2, TSPYL5, TSR1, TTC1, TTC14, TTF1, TTK, TTLL12, TTN, TTYH3, TUBB, TUBB3, TUBB4A, TUBB4B, TUFM, TUT1, TUT4, TUT7, TXLNA, TXN, TXNDC5, U2AF2, U2SURP, UBA1, UBAP2, UBAP2L, UBE2H, UBE2O, UBR4, UBR5, UBTF, UBXN7, UCHL1, UGP2, UPF1, UPF2, UPF3B, UQCRC1, USF3, USP10, USP11, USP15, USP34, USP42, USP5, USP7, USP8, USP9X, UTP11, UTP14A, UTP15, UTP18, UTP20, UTP25, UTP3, VARS1, VBP1, VCAN, VCL, VCP, VDAC1, VDAC2, VIM, VIRMA, WAPL, WASHC2C, WBP11, WBP4, WDHD1, WDR1, WDR12, WDR3, WDR33, WDR43, WDR44, WDR46, WDR70, WDR75, WIZ, WTAP, XIRP2, XPC, XPO1, XPO5, XPOT, XRCC1, XRCC5, XRCC6, XRN2, YBX1, YBX2, YBX3, YLPM1, YTHDC1, YTHDC2, YTHDF1, YTHDF2, YTHDF3, YWHAB, YWHAE, YWHAG, YWHAH, YWHAQ, YWHAZ, ZBTB14, ZC3H11A, ZC3H13, ZC3H14, ZC3H18, ZC3H4, ZC3H6, ZC3H7A, ZC3H7B, ZC3H8, ZC3HAV1, ZCCHC10, ZCCHC17, ZCCHC3, ZCCHC8, ZFC3H1, ZFP36L2, ZFR, ZIC2, ZMYM4, ZMYND8, ZNF106, ZNF207, ZNF281, ZNF318, ZNF326, ZNF423, ZNF462, ZNF483, ZNF532, ZNF589, ZNF622, ZNF638, ZNF687, ZRANB2, ZRSR2, ZSCAN10, ZYX, ZZEF1
